Paper: PMC10288681
Gene lists read by software from the paper's tables and supplementary files (Rummagene). Names were converted to human gene symbols, whatever the organism studied; row order is not kept.

Column: 12870_2023_4348_MOESM6_ESM.xls-Sheet1-Unnamed_26
Caption: clusters. The brown module was positively correlated with the shading response (Fig. 6B, Table **S6**)  Supplementary Material 6
Genes (39): ACAT2, CCNF, CDC45, CDC6, DNA2, EEF1AKMT1, GINS3, MCM2, MCM3, MCM4, MCM5, MCM6, MCM7, MCMBP, MMP12, MSH2, MTR, MUTYH, NR4A2, ORC3, ORC4, ORC6, PCNA, POLA2, POLD2, POLE, POLE2, POLL, PRIM1, PRIM2, RAD51, RAD51C, RCC2, RNASEH2A, RPA2, RPA3, SMC2, SMC4, SSBP1
